Gene lists read by software from the paper's tables and supplementary files (Rummagene). Names were converted to human gene symbols, whatever the organism studied; row order is not kept.

Genes (333): GRIA2, C5AR1, TUBB3, SOD2, CYSLTR1, PRKAG2, STAT1, HDAC6, EGFR, MGAM, CCND1, CFLAR, SLC6A2, CYP1B1, PTGER2, PON1, CRP, ABAT, BCL2L1, DRD2, PIK3CB, EDN1, PRSS2, NQO1, SHBG, NTRK1, ABCG2, S100A9, CDKN1A, ABCC2, CBR1, GRIN2B, CA14, ITGB1, ESRRB, IL1B, PIM1, BAX, SLC2A4, PRKD1, TTR, PPARA, PTGS2, RPS6, NR1H3, APOBEC3G, APAF1, CCR2, CUL3, LTB4R, MDM2, HIF1A, PRKCB, CNR2, RARG, BBC3, ALPL, TERT, MAPK8, NQO2, DYRK1A, TGFB2, CYP17A1, TNFRSF10B, HSD17B14, PTGES, HCAR2, PRKCA, STAT3, DRD5, CYP2C9, TGFA, SELE, KIT, SLC6A3, DRD4, NR2F2, XDH, S1PR1, CHRM2, CD28, SRC, BIRC3, MAOA, CTDSP1, NCOA2, ADIPOR1, AR, TYR, CAT, TAAR1, POLB, HDAC8, PIK3CA, GSK3B, RPS6KA3, TLR9, ESR1, FOXO3, MGLL, HTR5A, CD80, FYN, ADRA2C, FOXO1, AGTR1, HTR1E, S1PR2, TGFB1, NFE2L2, IL10, CDC42, MAOB, THRA, CSNK2A1, MMP2, PTPN1, CASP3, CDK5, ADORA2A, CHRM1, TNF, RARB, KEAP1, AKR1C3, ADRA2A, CA2, STS, PLAT, CCNB1, RAC1, S1PR4, GPR35, MAPK1, ADIPOR2, XRCC6, TUBB1, SULT1E1, CDK1, HDAC2, ERN1, CA1, BCAM, PTK2B, GALR3, GSK3A, OPRM1, ABCB1, RAF1, CHRFAM7A, DPP4, ABCG1, IL6, AHSA1, CYP1A2, MPO, AKR1B10, NOS3, MCL1, OPRK1, SIGMAR1, CYP11B2, IL1A, CCND2, HSP90AA1, KDM1A, CA4, CA13, AKT1, ANPEP, GJA1, BSG, CD320, BCL2A1, GRIN1, FLT3, CREBZF, MMP12, DYRK1B, CASP9, VCAM1, HDAC1, PTK2, DUSP3, BRCA1, RELA, MIF, SPARC, CYP1A1, PPARG, CHRNA7, GFER, APP, SOD1, GLO1, ATP4A, TEP1, CDC25B, PTPN22, MMP9, NR1H4, ICAM1, CA6, BCL2L11, PLAU, CYP2C19, G6PC1, APOBEC3A, HDAC4, PRKCG, HSD17B1, HGF, ESR2, CA3, BIRC5, BCHE, MAPK3, CACNA1H, ABCC1, CYP3A4, EIF6, PMAIP1, JAK1, CHRM4, MYC, EIF2S1, CA5A, DPEP1, RIPK2, HSPA5, ADNP, LGSN, SYK, TNFRSF10A, RORA, PECAM1, HTR2C, CXCL8, METAP2, HSD17B2, DHODH, CA7, NOS2, IL17B, CISD1, PLIN1, ODC1, BRCA2, HTR6, HNF4A, DDIT3, MMP1, CTNNB1, PRKACA, RET, CES2, PTPRC, BAK1, ALOX5, PTEN, IRS1, COL2A1, TUBA1A, CDK7, ALOX15, INSR, ACHE, CYP19A1, BACE1, MTOR, CA12, JUN, PAPPA, ALDH5A1, CA5B, IGF1R, CA9, PDGFRA, KCNK2, LCK, NFKBIA, S1PR5, PTPN7, MAPKAPK2, SERPINE1, MAPT, CHRM5, TUBB2B, CDK6, CCL2, CDK4, PLA2G1B, PRKCE, GRM4, OPRD1, CES1, PDGFRB, CLK1, HSP90AB1, SIRT1, PLIN5, RARA, ACE, SIRT2, GCH1, FOS, ESRRA, KLF10, CACNA1B, VEGFA, AAGAB, RUNX1T1, XIAP, SREBF1, AHR, TNFSF10, CCNE1, PTGS1, CCNE2, TP53, CXCL12, TRAF2, CHRNA4, DRD1, BCL2, PTN, CYP11B1, DUOX2, F3, HDAC3, PYGO1, PDE4D, PRKCD
Column: 432_2024_5625_MOESM2_ESM.docx-0-Gene_Name

Paper: PMC10978631
